Paper: PMC7299346
Source: Rummagene, which extracts columns of genes from supplementary tables. Genes are given as human symbols even where the study used another organism, and not in the table's order.

Column: elife-48498-supp2.xlsx-Sheet1-Lee_et_al_-_supplementary_table_2
Caption: same assay with log-rank test. Progeny data and an additional replicate are presented in **supplementary file 2**  Summary statistics for progeny number and embryonic lethality used in supplementary figure 2.Percent survival was calculated from counting the number of embryos laid and the number of surviving adults. Each experiment started with at least five broods; broods were censored if mother died by matricide or vulval rupture
Genes (7): ATP5PF, F10, F12, F2, F3, F8, MAMLD1
